Paper: PMC12529848
Source: Rummagene, which extracts columns of genes from supplementary tables. Genes are given as human symbols even where the study used another organism, and not in the table's order.

Column: 12967_2025_Article_7217.nxml-Table_1-Neareast_gene
Genes (72): ALDH8A1, ANKRD17, ANO5, ARHGAP24, ASTN2, ATP2B1, ATXN2L, BICRA, BNC2, CACNB2, CBX6, CCDC7, CCND2, CDHR3, CLDN14, CPNE8, DCAF12, DSG2, DTNA, EBF1, EPAS1, FBXL16, FGFR2, FIGN, FOXK1, GCN1, GNA12, HDGFL1, HHIP, HLTF, HMGA1, IFNB1, IRAK1BP1, ISCA1, ITGA7, KIAA0040, KIAA1755, KLF11, KLF12, LOXL1, MDM4, MED13L, MEI1, MERTK, MGA, MICU2, MYH11, PDE8B, PFKFB2, PLCL1, POPDC3, PPARG, PRKD1, PRKG2, PSMD2, PTPRD, PTPRS, RHBDL2, RREB1, SBF2, SLC16A12, SLC4A4, SLC4A7, SMIM30, SPON1, TGFB2, TLE3, TMEM18, TRAP1, USP28, ZBTB38, ZNF385D

Column: 12967_2025_Article_7217.nxml-Table_1-PoPS
Genes (77): ADAM17, ADIG, ALG10B, AMOTL1, AMPD3, AMZ1, ANKRD17, ANO5, AP2M1, ARHGAP24, BNC2, CBX6, COPB1, CREBBP, CYP11A1, DOP1B, DRD2, DUSP6, EBF1, EHD2, EHD4, F2RL1, FAS, FCMR, FGF23, FGF9, FGFR2, FIGN, HHIP, HMGA1, IRAK1BP1, ITGB1, KLF12, LAT, MACF1, MAPRE2, MCRIP2, MED13L, MERTK, MLLT3, MYB, MYH11, NEK10, PIK3C2B, PLCL1, PMM1, POPDC1, PPP1R3A, PRKCE, PRKD1, PRL, PTPRD, PXN, RAF1, RASGEF1B, RBAK, RINT1, RNF125, RREB1, RUFY3, RUNX1, SH3YL1, SIM1, SLC39A12, SMARCC2, SPMIP6, TGFB2, TICAM1, TM4SF4, TNNT3, TNR, TRIM13, TRIM32, TUT7, UACA, ZBTB38, ZNF385D

Column: 12967_2025_7217_MOESM2_ESM.docx-0-The_quantitative_real-time_PCR_qPCR_primers
Genes (29): ADGRG1, APOH, COL15A1, CRLF1, CTHRC1, DPP6, ERBB2, FABP3, FETUB, GAPDH, GRN, HSPB6, KAZALD1, LRP11, LRRC37A2, NFATC1, NOS1, PCSK9, PENK, PFKFB2, PODXL2, POMC, SCARF1, SNCA, TIE1, TIMP4, TNFSF12, TPM3, YOD1

Column: 12967_2025_7217_MOESM3_ESM.xlsx-Table_S1-Unnamed_1
Genes (202): ABO, AKAP6, ALDH8A1, ANKRD17, ANO5, ARHGAP10, ARHGAP24, ARNT2, ASAH1, ASTN2, ATP2B1, ATXN1, ATXN2L, BEST3, BICRA, BNC2, BRWD1, CACNB2, CALCOCO1, CAND2, CASQ2, CASZ1, CAV1, CBX6, CCDC7, CCND2, CDHR3, CDK6, CDKN1A, CEP112, CEP68, CEP85L, CFL2, CLDN14, CPEB4, CPNE8, CREB5, CYTH1, DCAF12, DEFB136, DGKB, DLG5, DOT1L, DPF3, DTNA, EDNRA, EPAS1, EPHA3, EXT1, FAF1, FAM13B, FAM47E, FBN2, FBXL16, FBXO32, FGF5, FGFR2, FIGN, FILIP1, FOXK1, FRMD4B, FTO, GCN1, GCOM1, GHR, GJA5, GMCL1, GNA12, GNB4, GOSR2, GSDMB, GYPC, HBEGF, HBP1, HCN4, HDGFL1, HERC1, HHIP, HIP1R, HLTF, HMGA1, HSF2, HSPG2, IFNB1, IRAK1BP1, IRF2BPL, ISCA1, ITGA7, ITPR2, KCNH2, KCNJ2, KCNJ5, KCNN2, KCNN3, KDM1B, KIAA0040, KIAA1755, KIF3C, KLF11, KLF12, LHX3, LOXL1, LPA, LRMDA, LRP12, MDM4, MED13L, MEI1, MERTK, MGA, MICU2, MYH11, MYO18B, NACA, NAV2, NCOR2, NEBL, NEURL1, NKX2-5, NPR3, NR3C1, NUCKS1, OPN1SW, PCID2, PDE8B, PFKFB2, PHLDA1, PITX2, PKP2, PLCL1, PLCXD2, PLEKHG4B, PLPP3, POLD1, POLR2A, POM121C, POPDC3, PPARG, PPFIA4, PPP2R3A, PRDM6, PRKD1, PRKG2, PSMD2, PTK2, PTPDC1, PTPRD, PTPRS, RBM20, REEP1, RGL3, RHBDL2, RPL3L, RREB1, RUNX1, SAMD8, SBF2, SCN10A, SIRT1, SLC16A12, SLC25A26, SLC4A4, SLC4A7, SLCO1C1, SMAD7, SMG6, SMIM30, SORL1, SPATS2L, SPON1, SSPN, STRN, SUN1, SYNE2, SYNPO2L, TBX3, TBX5, TLE3, TMEM18, TPGS2, TRAP1, TTN, TUBA8, UBE2D3, USP28, UST, VGLL2, VSTM4, WDR1, WIPF1, XPO1, XPO7, XXYLT1, YWHAE, ZBTB38, ZFHX3, ZMIZ1, ZNF292, ZNF385D, ZNF638, ZNF664, ZNF831

Column: 12967_2025_7217_MOESM3_ESM.xlsx-Table_S1-Unnamed_2
Genes (239): ABHD17C, ADAM17, ADIG, ADK, ALG10B, AMOTL1, AMPD3, AMZ1, ANKRD17, ANO5, AOPEP, AP2M1, ARF1, ARHGAP10, ARHGAP24, ARHGAP5, ATXN1, BCAT1, BIN1, BMP2, BNC2, CAND2, CASQ2, CAV1, CBX6, CCDC127, CCDC92, CDK6, CDKN1A, CDKN2A, CELF4, CFL2, CGNL1, CHFR, CHRNA1, CLIP1, CLNK, COPB1, CPEB4, CREB5, CREBBP, CRK, CTTNBP2NL, CYP11A1, CYP1B1, CYTH1, DAPK2, DCBLD1, DEK, DGKB, DOK2, DOP1B, DRD2, DUSP6, DYSF, EBF1, EFNA5, EHD2, EHD4, EPHA3, EPS15, ERBB4, ESR2, F10, F2RL1, FAS, FBXO32, FCMR, FGF23, FGF9, FGFR2, FIGN, FILIP1, FLI1, FLNC, FUZ, GATA4, GATA5, GHR, GJA5, GORAB, HADHB, HAND2, HBEGF, HBP1, HCN4, HHIP, HMGA1, HOXA13, HSPG2, IGF1R, IGF2R, IRAK1BP1, IRF2BPL, ITGB1, ITPR2, JSRP1, KCNH2, KCNJ16, KCNMA1, KCNN2, KCNN3, KDM6B, KLF12, KRR1, LAT, LAT2, LEF1, LMOD3, LRMDA, LRRC10, MACF1, MAGI1, MAP1B, MAPRE2, MCRIP2, MED13L, MED30, MERTK, MICAL3, MLLT3, MTUS1, MYB, MYH11, MYH6, MYL4, MYO18B, MYOCD, MYOG, NACA, NAV2, NEBL, NEK10, NKX2-5, NME3, NME5, NOTCH1, NPR3, NR1H2, NR3C1, NR3C2, NRBF2, NUCKS1, PANK3, PCDHGA9, PDGFA, PEX14, PEX5L, PHF2, PHLDB2, PIK3C2B, PITX2, PKP2, PLCL1, PLN, PMM1, POPDC1, POR, PPP1R3A, PRDM6, PRDM8, PRKAA2, PRKCA, PRKCE, PRKD1, PRL, PSEN1, PTK2, PTPRD, PXN, RAF1, RALGAPA2, RASGEF1B, RBAK, RBL2, REEP1, RHOG, RINT1, RNF125, RREB1, RUFY3, RUNX1, SC5D, SCARB1, SCARB2, SCMH1, SCN5A, SEC24C, SERINC1, SERTAD2, SGCG, SH3BGR, SH3PXD2A, SH3YL1, SIM1, SIRT1, SLC12A2, SLC39A12, SLCO1B3, SMAD7, SMARCA4, SMARCC2, SMC3, SMG6, SP1, SPATS2L, SPMIP6, STAG1, STRN, STX16, SUMO4, TBX3, TBX5, TGFB2, THRA, THRB, TIA1, TICAM1, TLR6, TM4SF4, TMEM273, TNNT3, TNR, TRIM13, TRIM32, TSC1, TTN, TUT7, UACA, UBE2D3, XPO1, XXYLT1, ZBTB38, ZEB2, ZFHX3, ZFPM2, ZMIZ1, ZNF292, ZNF385D

Column: 12967_2025_7217_MOESM3_ESM.xlsx-Table_S4-Table_S4_Associations_of_genetically_proxied_proteins_with_risk_of_atrial_fibrillation_by_MR-SPI
Genes (2148): A1BG, AAMDC, AARSD1, ABHD14B, ABL1, ABO, ABRAXAS2, ACAA1, ACADSB, ACAN, ACE, ACE2, ACHE, ACOT13, ACP5, ACP6, ACRBP, ACTN2, ACVRL1, ACY1, ACY3, ACYP1, ADA, ADA2, ADAM15, ADAM22, ADAM23, ADAM8, ADAM9, ADAMTS13, ADAMTS15, ADAMTS16, ADAMTS4, ADAMTS8, ADAMTSL2, ADAMTSL4, ADAMTSL5, ADD1, ADGRB3, ADGRD1, ADGRE1, ADGRE2, ADGRE5, ADGRF5, ADGRG1, ADGRG2, ADH1B, ADH4, ADIPOQ, ADM, AFAP1, AFM, AFP, AGER, AGR2, AGR3, AGRN, AGRP, AGT, AGXT, AHCY, AHNAK, AHNAK2, AHSA1, AHSG, AHSP, AIF1, AIFM1, AK2, AKR1B1, AKR7L, AKT1S1, AKT2, AKT3, ALCAM, ALDH1A1, ALPI, ALPP, AMBP, AMIGO2, AMN, AMOT, AMOTL2, AMY2A, AMY2B, ANG, ANGPT1, ANGPT2, ANGPTL1, ANGPTL2, ANGPTL3, ANGPTL7, ANK2, ANKMY2, ANPEP, ANXA1, ANXA11, ANXA2, ANXA3, ANXA4, AOC3, AP1G2, AP2B1, AP3B1, APBB1IP, APCS, APEX1, APLP1, APOA1, APOA2, APOA4, APOBR, APOC1, APOD, APOE, APOF, APOH, APOL1, APOM, APP, APPL2, APRT, ARB2A, AREG, ARF6, ARFIP1, ARG1, ARG2, ARHGAP1, ARHGAP25, ARHGAP45, ARHGAP5, ARHGEF1, ARHGEF10, ARHGEF5, ARL13B, ARL2BP, ARNT, ARSA, ARSB, ART3, ASAH1, ASAH2, ASGR1, ASGR2, ASPN, ASPSCR1, ASRGL1, ASS1, ATF2, ATG16L1, ATG4A, ATOX1, ATP5IF1, ATP6V1F, ATP6V1G1, ATRAID, ATRN, ATXN10, ATXN2, ATXN3, AXIN1, AXL, AZI2, AZU1, B2M, B3GNT7, B4GALT1, B4GAT1, BACC1, BACH1, BAG3, BAG4, BAIAP2, BAMBI, BANK1, BAX, BCAM, BCAN, BCAT1, BCHE, BCL2, BCL2L1, BCL2L11, BCL2L15, BCR, BDNF, BECN1, BGLAP, BGN, BID, BIN2, BIRC2, BLMH, BLNK, BLVRB, BMP10, BMP4, BMP6, BMPER, BNIP3L, BOC, BOLA1, BPIFA2, BPIFB1, BPIFB2, BRAP, BRDT, BRK1, BRSK2, BSG, BST1, BST2, BTC, BTD, BTN2A1, BTN3A2, C19orf12, C1QA, C1QL2, C1QTNF1, C1QTNF5, C1QTNF6, C1QTNF9, C1R, C1RL, C1S, C1orf116, C1orf56, C2, C2orf69, C3, C4BPB, C5, C6orf58, C7, C8B, C9, C9orf40, CA1, CA11, CA12, CA13, CA14, CA3, CA4, CA5A, CA6, CA9, CABP2, CACNB1, CACNB3, CACYBP, CALB1, CALCA, CALCB, CALCOCO1, CALCOCO2, CAMKK1, CAMSAP1, CANT1, CAPG, CASC3, CASP1, CASP10, CASP2, CASP3, CASP7, CASP8, CAT, CBLIF, CBLN4, CBS, CCDC134, CCDC50, CCDC80, CCER2, CCL11, CCL13, CCL14, CCL15, CCL16, CCL17, CCL18, CCL19, CCL2, CCL20, CCL21, CCL22, CCL23, CCL24, CCL25, CCL26, CCL27, CCL28, CCL3, CCL4, CCL5, CCL7, CCL8, CCN1, CCN2, CCN3, CCN4, CCN5, CCNE1, CCS, CD101, CD109, CD14, CD160, CD163, CD164, CD177, CD1C, CD200, CD200R1, CD207, CD209, CD22, CD226, CD244, CD248, CD27, CD274, CD276, CD28, CD2AP, CD300A, CD300C, CD300E, CD300LF, CD300LG, CD302, CD33, CD34, CD36, CD38, CD4, CD40, CD40LG, CD46, CD48, CD5, CD55, CD58, CD59, CD5L, CD6, CD63, CD69, CD7, CD70, CD72, CD74, CD79B, CD80, CD83, CD84, CD86, CD8A, CD93, CD99, CD99L2, CDA, CDAN1, CDC26, CDC27, CDC37, CDC42BPB, CDCP1, CDH1, CDH15, CDH17, CDH2, CDH23, CDH3, CDH5, CDH6, CDHR1, CDHR2, CDHR5, CDK5RAP3, CDKN1A, CDKN2D, CDON, CDSN, CEACAM1, CEACAM16, CEACAM19, CEACAM20, CEACAM21, CEACAM3, CEACAM5, CEACAM6, CEACAM8, CEBPB, CELA2A, CELA3A, CELSR2, CEMIP2, CEP170, CEP20, CEP43, CEP85, CERT1, CES1, CES2, CES3, CETN2, CETN3, CFB, CFC1, CFD, CFH, CFHR4, CFHR5, CFI, CFP, CGA, CGREF1, CHAC2, CHAD, CHCHD10, CHCHD6, CHGA, CHGB, CHI3L1, CHIT1, CHL1, CHM, CHMP1A, CHMP6, CHRDL1, CHRDL2, CIAPIN1, CILP, CIRBP, CIT, CKAP4, CKB, CLC, CLEC10A, CLEC11A, CLEC12A, CLEC14A, CLEC1A, CLEC1B, CLEC3B, CLEC4A, CLEC4C, CLEC4D, CLEC4G, CLEC4M, CLEC5A, CLEC6A, CLEC7A, CLGN, CLIP2, CLMP, CLPP, CLPS, CLSTN2, CLSTN3, CLTA, CLU, CLUL1, CMC1, CMIP, CNDP1, CNP, CNPY4, CNST, CNTN1, CNTN2, CNTN3, CNTN4, CNTN5, CNTNAP2, CNTNAP4, COCH, COL15A1, COL18A1, COL1A1, COL24A1, COL28A1, COL2A1, COL3A1, COL4A1, COL5A1, COL6A3, COL9A1, COLEC12, COMMD1, COMMD9, COMP, COMT, COQ7, CORO1A, COX5B, COX6B1, CPA1, CPA2, CPA4, CPB1, CPB2, CPE, CPM, CPOX, CPPED1, CPQ, CPVL, CPXM1, CR1, CR2, CRACR2A, CRADD, CREG1, CRELD1, CRELD2, CRH, CRHBP, CRIM1, CRIP2, CRIPTO, CRISP2, CRISP3, CRKL, CRLF1, CRNN, CRTAC1, CRTAM, CRTAP, CRYBB1, CRYBB2, CRYGD, CRYZL1, CSDE1, CSF1, CSF1R, CSF2, CSF2RB, CSF3, CSF3R, CSNK1D, CSNK2A1, CSPG4, CSRP3, CST1, CST3, CST5, CST6, CST7, CTBS, CTF1, CTHRC1, CTRB1, CTRC, CTRL, CTSB, CTSC, CTSD, CTSE, CTSF, CTSH, CTSL, CTSO, CTSS, CTSV, CTSZ, CUZD1, CWC15, CX3CL1, CXADR, CXCL1, CXCL10, CXCL11, CXCL12, CXCL13, CXCL14, CXCL16, CXCL17, CXCL3, CXCL5, CXCL6, CXCL8, CXCL9, CYB5R2, CYTL1, DAAM1, DAB2, DAG1, DAPK2, DARS1, DBH, DBI, DBN1, DBNL, DCBLD2, DCC, DCN, DCTD, DCTN1, DCTN6, DCTPP1, DCXR, DDAH1, DDC, DDHD2, DDI2, DDR1, DDT, DECR1, DFFA, DGCR6, DGKA, DHRS4L2, DIABLO, DIPK2B, DKK1, DKK3, DKK4, DKKL1, DLK1, DLL1, DMP1, DNAJA2, DNAJA4, DNAJB1, DNAJB14, DNAJB2, DNAJB6, DNAJB8, DNAJC21, DNAJC6, DNAJC9, DNER, DNM1, DNM3, DNMBP, DNPEP, DNPH1, DOCK9, DOK1, DOK2, DPEP1, DPEP2, DPP10, DPP4, DPP6, DPP7, DPT, DPY30, DRAXIN, DRC8, DRG2, DSC2, DSCAM, DSG2, DSG3, DSG4, DTD1, DTX3, DTYMK, DUSP29, DUSP3, DUT, DXO, DYNC1H1, DYNLT1, DYNLT3, EBAG9, ECE1, ECHDC3, ECHS1, ECI2, ECM1, EDA2R, EDAR, EDIL3, EEF1D, EFCAB14, EFEMP1, EFHD1, EFNA1, EFNA4, EFNB2, EGF, EGFL7, EGFLAM, EGFR, EGLN1, EHBP1, EHD3, EIF1AX, EIF2AK2, EIF2AK3, EIF4B, EIF4E, EIF4G1, EIF4G3, ELAC1, ELN, ELOA, ENDOU, ENG, ENO1, ENO2, ENO3, ENPP2, ENPP5, ENPP6, ENPP7, ENSA, ENTPD2, ENTPD5, ENTPD6, ENTR1, EPCAM, EPHA1, EPHA2, EPHA4, EPHB4, EPHB6, EPO, EPPK1, EPS8L2, ERBB2, ERBB3, ERBB4, ERBIN, EREG, ERI1, ERMAP, ERN1, ERP29, ERP44, ESAM, ESM1, ESYT2, EVI5, EZR, F10, F11, F11R, F12, F13B, F2, F2R, F3, F7, F9, FABP1, FABP2, FABP3, FABP4, FABP5, FABP6, FABP9, FADD, FAM13A, FAM171B, FAM20A, FAM3B, FAM3C, FAM3D, FAP, FARSA, FAS, FASLG, FBLN2, FBP1, FCAMR, FCAR, FCER1A, FCER2, FCGR2A, FCGR2B, FCGR3B, FCN1, FCN2, FCRL1, FCRL2, FCRL3, FCRL5, FCRL6, FCRLB, FEN1, FETUB, FGA, FGD3, FGF19, FGF2, FGF21, FGF23, FGF5, FGFBP1, FGFBP2, FGFBP3, FGFR2, FGFR4, FGL1, FGR, FHIT, FIS1, FKBP14, FKBP1B, FKBP4, FKBP5, FLI1, FLRT2, FLT1, FLT3, FLT3LG, FLT4, FN1, FNDC1, FNTA, FOLH1, FOLR1, FOLR2, FOLR3, FOXJ3, FOXO1, FOXO3, FRZB, FSHB, FST, FSTL1, FSTL3, FTCD, FUCA1, FUOM, FURIN, FUS, FUT8, FXN, FXYD5, FYB1, GABARAP, GADD45GIP1, GAL, GALNT10, GALNT2, GALNT3, GALNT5, GALNT7, GART, GAS6, GASK1A, GAST, GATD3, GBP1, GC, GCC1, GCG, GCHFR, GCNT1, GDF2, GDNF, GET3, GFAP, GFRA1, GFRA2, GFRA3, GFRAL, GGACT, GGCT, GGH, GGT1, GGT5, GH2, GHR, GHRL, GIGYF2, GIMAP7, GIP, GIPC3, GIT1, GKN1, GLA, GLB1, GLOD4, GLRX, GLRX5, GM2A, GMFG, GMPR, GMPR2, GNAS, GNE, GNLY, GNPDA1, GNPDA2, GOLGA3, GOLM2, GOPC, GORASP2, GOT1, GP1BA, GP1BB, GP2, GP5, GP6, GPA33, GPC1, GPC5, GPD1, GPHA2, GPI, GPIHBP1, GPNMB, GPR15LG, GPR37, GPRC5C, GRAP2, GRHPR, GRIK2, GRN, GRP, GRPEL1, GRSF1, GSN, GSR, GSTA1, GSTA3, GTPBP2, GUCA2A, GUSB, GYS1, GZMA, GZMB, GZMH, HADH, HAO1, HARS1, HAVCR1, HAVCR2, HBEGF, HBQ1, HBZ, HCLS1, HDDC2, HDGF, HDGFL2, HEG1, HEPACAM2, HEPH, HEXIM1, HGF, HGFAC, HGS, HHEX, HJV, HLA-A, HLA-DRA, HLA-E, HMBS, HMCN2, HMOX1, HMOX2, HNMT, HNRNPK, HNRNPUL1, HPCAL1, HPGDS, HPSE, HRC, HRG, HS1BP3, HS3ST3B1, HS6ST1, HS6ST2, HSBP1, HSD11B1, HSD17B14, HSDL2, HSPA1A, HSPB1, HSPB6, HSPG2, HTRA2, HYAL1, HYOU1, ICA1, ICAM1, ICAM2, ICAM3, ICAM4, ICAM5, ICOSLG, IDI2, IDO1, IDS, IDUA, IFI30, IFIT3, IFNAR1, IFNG, IFNGR1, IFNGR2, IFNL1, IFNLR1, IGBP1, IGDCC4, IGF1R, IGF2R, IGFBP1, IGFBP2, IGFBP3, IGFBP4, IGFBP6, IGFBP7, IGFBPL1, IGHMBP2, IGSF21, IGSF3, IGSF8, IGSF9, IKZF2, IL10, IL10RB, IL11, IL12B, IL12RB1, IL13RA1, IL15, IL15RA, IL16, IL17C, IL17D, IL17F, IL17RA, IL17RB, IL18, IL18BP, IL18R1, IL18RAP, IL19, IL1B, IL1R1, IL1R2, IL1RAP, IL1RN, IL22, IL22RA1, IL2RA, IL2RG, IL32, IL33R, IL34, IL36G, IL36R, IL3RA, IL4R, IL5RA, IL6, IL6R, IL6ST, IL7, IL7R, IMMT, IMPA1, IMPACT, IMPG1, ING1, INHBB, INHBC, INPP1, INPP5D, INPPL1, INSL3, INSL4, INSL5, INSR, IPCEF1, IRAG2, IRAK4, ISLR2, ISM1, IST1, ITGA11, ITGA2, ITGA5, ITGA6, ITGAL, ITGAM, ITGAV, ITGB1, ITGB1BP2, ITGB2, ITGB5, ITGB6, ITGB7, ITGBL1, ITIH1, ITIH3, ITIH4, ITM2A, ITPA, ITPR1, JAM2, JAM3, JCHAIN, JPT2, KAZALD1, KAZN, KCTD5, KDM3A, KDR, KEL, KHK, KIF22, KIFBP, KIR2DL2, KIR2DL3, KIR2DS4, KIR3DL1, KIRREL2, KIT, KITLG, KLB, KLF4, KLK1, KLK10, KLK11, KLK12, KLK13, KLK14, KLK15, KLK3, KLK4, KLK6, KLK7, KLK8, KLKB1, KLRB1, KLRD1, KLRF1, KLRK1, KRT18, KRT19, KRT5, KYAT1, KYNU, L1CAM, L3HYPDH, LACRT, LACTB2, LAG3, LAIR1, LAIR2, LAMA4, LAMB1, LAMP1, LAMP2, LAMP3, LAT, LATS1, LAYN, LBP, LBR, LCAT, LCN15, LCN2, LCP1, LDLR, LDLRAP1, LECT2, LEFTY2, LEP, LEPR, LETM1, LGALS1, LGALS3, LGALS3BP, LGALS4, LGALS8, LGALS9, LGMN, LHB, LIFR, LILRA2, LILRA3, LILRA5, LILRA6, LILRB1, LILRB2, LILRB4, LILRB5, LIPF, LMNB1, LMNB2, LMOD1, LONP1, LPA, LPL, LPO, LPP, LRCH4, LRG1, LRIG1, LRIG3, LRP1, LRP11, LRPAP1, LRRC25, LRRC37A2, LRRC59, LRRFIP1, LRRN1, LRTM2, LSM8, LSP1, LTA, LTB, LTBP2, LTBP3, LTBR, LXN, LY6D, LY75, LY9, LY96, LYAR, LYN, LYPD3, LYPD8, LYSMD3, LYVE1, LYZL2, LZTFL1, M6PR, MAD1L1, MAGED1, MAMDC2, MAMDC4, MAN1A2, MAN2B2, MANF, MANSC1, MANSC4, MAP1LC3B2, MAP2, MAP2K1, MAP2K6, MAP3K5, MAP4K5, MAPKAPK2, MAPRE3, MARCO, MARS1, MASP1, MATN2, MATN3, MAVS, MAX, MB, MBL2, MCAM, MCEMP1, MCFD2, MDGA1, MDH1, MDK, MECR, MED18, MEGF10, MEGF11, MEGF9, MELTF, MEP1A, MEP1B, MEPE, MERTK, MESD, MET, METAP1D, METAP2, MFAP4, MFAP5, MFGE8, MGLL, MGMT, MIA, MIF, MILR1, MINDY1, MINK1, MITD1, MLN, MME, MMP1, MMP10, MMP12, MMP3, MMP7, MMP8, MMP9, MNDA, MOCS2, MOG, MPHOSPH8, MPI, MPIG6B, MPO, MRC1, MRI1, MRPL58, MSLN, MSMB, MSR1, MSRA, MST1, MSTN, MTDH, MTHFSD, MTIF3, MTSS1, MTSS2, MUC13, MUC16, MUC2, MVK, MXRA8, MYBPC1, MYBPC2, MYDGF, MYH9, MYL3, MYO9B, MYOC, MYOM2, MYOM3, MZB1, MZT1, NAA80, NAAA, NADK, NAGA, NAGK, NAGPA, NAP1L4, NARS1, NBL1, NBN, NCAM1, NCAM2, NCAN, NCF2, NCK2, NCR1, NCR3LG1, NCS1, NDUFB7, NECTIN2, NECTIN4, NEDD4L, NEFL, NELL1, NELL2, NEO1, NEXN, NFASC, NFATC1, NFATC3, NFE2, NFKB1, NFKBIE, NFU1, NGRN, NHERF1, NHERF2, NHLRC3, NID1, NID2, NINJ1, NIT1, NIT2, NME3, NMI, NMNAT1, NMT1, NOMO1, NOS1, NOS3, NOTCH1, NOTCH2, NOTCH3, NPC2, NPDC1, NPHS1, NPL, NPPB, NPPC, NPTX1, NPTX2, NPTXR, NPY, NRCAM, NRGN, NRP1, NRP2, NSFL1C, NT5C, NT5C3A, NT5E, NTF3, NTF4, NTRK2, NTRK3, NUB1, NUCB2, NUDC, NUDT16, NUDT2, NUDT5, NUMB, NXPH3, OBP2B, OCLN, ODAM, OGA, OGFR, OGN, OLFM4, OLR1, OMD, OMG, OPHN1, OPLAH, OPTC, ORM1, OSCAR, OSM, OSMR, OSTN, OTUD6B, OTUD7B, OXCT1, OXT, P4HB, PACS2, PAEP, PAFAH1B3, PAFAH2, PAG1, PAGR1, PALM, PALM2AKAP2, PAM, PAMR1, PAPPA, PARK7, PARP1, PAXX, PBXIP1, PCBD1, PCBP2, PCDH1, PCDH12, PCDH17, PCDH7, PCDH9, PCDHB15, PCSK7, PCSK9, PCYT2, PDAP1, PDCD1, PDCD1LG2, PDCD5, PDCD6, PDE5A, PDGFA, PDGFB, PDGFC, PDGFRA, PDGFRB, PDIA3, PDIA4, PDIA5, PDLIM5, PDLIM7, PDZD2, PDZK1, PEAR1, PEBP1, PECAM1, PECR, PENK, PEPD, PER3, PF4, PFKFB2, PGA4, PGD, PGF, PGLYRP1, PGLYRP2, PGLYRP4, PGR, PHACTR2, PHLDB1, PHOSPHO1, PHYKPL, PI16, PI3, PIBF1, PIGR, PIK3AP1, PIK3IP1, PIKFYVE, PILRA, PILRB, PINLYP, PKD1, PKD2, PKLR, PKN3, PLA2G10, PLA2G15, PLA2G1B, PLA2G2A, PLA2G4A, PLA2G7, PLAT, PLAU, PLAUR, PLB1, PLCB2, PLEKHO1, PLG, PLIN1, PLIN3, PLPBP, PLSCR3, PLTP, PLXDC1, PLXDC2, PLXNA4, PLXNB2, PLXNB3, PM20D1, PMM2, PMVK, PNLIP, PNLIPRP1, PNLIPRP2, PNMA1, PNPT1, PODXL, PODXL2, POF1B, POMC, PON1, PON2, PON3, POSTN, PPBP, PPCDC, PPIB, PPIF, PPL, PPM1F, PPME1, PPP1CC, PPP1R12A, PPP1R14A, PPP1R14D, PPP1R2, PPP1R9B, PPP2R5A, PPP3R1, PPY, PRAP1, PRCP, PRDX1, PRDX3, PRDX5, PRELP, PRG2, PRG3, PRKAR1A, PRKAR2A, PRKG1, PRKRA, PRL, PRND, PROC, PROK1, PROS1, PRR4, PRRT3, PRSS2, PRSS22, PRSS27, PRSS53, PRSS8, PRTFDC1, PRTG, PRTN3, PSAP, PSAPL1, PSCA, PSG1, PSIP1, PSME1, PSME2, PSMG3, PSPN, PSRC1, PSTPIP2, PTGDS, PTGES2, PTGR1, PTH, PTH1R, PTN, PTPN1, PTPN6, PTPRB, PTPRC, PTPRF, PTPRH, PTPRK, PTPRM, PTPRR, PTPRS, PTPRZ1, PTRHD1, PTS, PTX3, PVALB, PVR, PXN, PYDC1, PYY, PZP, QDPR, QPCT, QSOX1, RAB10, RAB11FIP3, RAB27B, RAB2B, RAB44, RAB6A, RABEP1, RABGAP1L, RAD23B, RANBP1, RAP1A, RAPGEF2, RARRES2, RASSF2, RBKS, RBM17, RBP1, RBP2, RBP5, RBP7, RBPMS2, RCC1, RECK, REEP4, REG1A, REG1B, REG3A, REG4, RELT, REN, RET, RETN, RFC4, RGCC, RGMA, RGMB, RGS10, RHOC, RIDA, RIGI, RILP, RILPL2, RLN2, RNASE1, RNASE10, RNASE3, RNASE4, RNASE6, RNASEH2A, RNASET2, RNF149, RNF41, RNF43, RNF5, ROBO1, ROBO2, ROBO4, ROR1, RP2, RPA2, RPE, RPL14, RRM2, RRM2B, RSPO1, RSPO3, RTBDN, RTN4IP1, RTN4R, RWDD1, S100A11, S100A12, S100A13, S100A14, S100A16, S100A4, S100G, S100P, SAMD9L, SAXO6, SBSN, SCAMP3, SCARA5, SCARB2, SCARF1, SCARF2, SCG2, SCG3, SCGB1A1, SCGB3A1, SCGB3A2, SCGN, SCLY, SCN4B, SCP2, SCPEP1, SCRN1, SCT, SDC1, SDC4, SDCCAG8, SDHB, SDK2, SEC31A, SEL1L, SELE, SELENOP, SELL, SELP, SELPLG, SEMA3F, SEMA3G, SEMA4C, SEMA4D, SEMA7A, SEPTIN3, SEPTIN8, SEPTIN9, SERPINA11, SERPINA12, SERPINA3, SERPINA4, SERPINA5, SERPINA6, SERPINA7, SERPINA9, SERPINB1, SERPINB6, SERPINB8, SERPINB9, SERPINC1, SERPIND1, SERPINE1, SERPINE2, SERPINF1, SERPINF2, SERPING1, SERPINH1, SERPINI1, SERPINI2, SESTD1, SETMAR, SEZ6, SEZ6L, SEZ6L2, SF3B4, SFRP1, SFRP4, SFTPA2, SFTPD, SGSH, SH2B3, SH2D1A, SH3BP1, SH3GLB2, SHBG, SHD, SHISA5, SHMT1, SIAE, SIGLEC1, SIGLEC10, SIGLEC5, SIGLEC6, SIGLEC7, SIGLEC8, SIGLEC9, SIL1, SIRPA, SIRPB1, SIRT1, SIRT2, SIT1, SKAP1, SKAP2, SLA2, SLAMF1, SLAMF6, SLAMF7, SLAMF8, SLC16A1, SLC27A4, SLC39A14, SLC39A5, SLC4A1, SLC51B, SLITRK1, SLITRK2, SLITRK6, SLMAP, SLURP1, SMAD1, SMAD2, SMAD3, SMAD5, SMNDC1, SMOC1, SMOC2, SMPD1, SMPDL3A, SMS, SMTN, SNAP23, SNAP25, SNAP29, SNCA, SNED1, SNX15, SNX2, SNX5, SNX9, SOD1, SOD2, SOD3, SORCS2, SORD, SORT1, SOST, SPAG1, SPARC, SPARCL1, SPART, SPESP1, SPINK1, SPINK2, SPINK4, SPINK5, SPINK6, SPINT1, SPINT2, SPOCK1, SPON1, SPON2, SPP1, SPRR3, SPRY2, SPTLC1, SRP14, SRPK2, SRPX, SSC4D, SSC5D, SSNA1, ST13, ST3GAL1, ST6GAL1, ST8SIA1, STAB2, STAMBP, STAT2, STAT5B, STAU1, STC1, STC2, STIP1, STK11, STK24, STK4, STX16, STX3, STX6, STX7, STX8, STXBP1, SUGT1, SULT1A1, SULT2A1, SUMF2, SUOX, SUSD1, SUSD2, SUSD4, SUSD5, SWAP70, SYAP1, SYTL4, TAB2, TACC3, TACSTD2, TADA3, TAFA5, TALDO1, TANK, TARBP2, TAX1BP1, TBC1D17, TBC1D23, TBC1D5, TBCA, TBCB, TBCC, TBL1X, TCL1A, TCN1, TCN2, TCOF1, TCTN3, TDP1, TDRKH, TEK, TF, TFF1, TFF2, TFF3, TFPI, TFPI2, TFRC, TG, TGFA, TGFB1, TGFBI, TGFBR2, TGFBR3, TGM2, TGOLN2, THBD, THBS2, THBS4, THPO, THSD1, THTPA, THY1, TIA1, TIE1, TIGAR, TIGIT, TIMD4, TIMM10, TIMM8A, TIMP1, TIMP2, TIMP3, TIMP4, TINAGL1, TIPE2, TJAP1, TK1, TLR1, TLR3, TLR4, TMED8, TMEM106A, TMEM132A, TMEM25, TMPRSS11D, TMPRSS15, TMPRSS5, TMSB10, TNC, TNF, TNFAIP2, TNFRSF10A, TNFRSF10B, TNFRSF10C, TNFRSF11A, TNFRSF11B, TNFRSF12A, TNFRSF13B, TNFRSF13C, TNFRSF14, TNFRSF17, TNFRSF19, TNFRSF1A, TNFRSF1B, TNFRSF21, TNFRSF4, TNFRSF6B, TNFRSF8, TNFRSF9, TNFSF10, TNFSF11, TNFSF12, TNFSF13, TNFSF13B, TNFSF14, TNFSF8, TNIP1, TNN, TNR, TNXB, TOMM20, TOP1, TOP2B, TOR1AIP1, TP53, TP53BP1, TP53I3, TP53INP1, TPD52L2, TPK1, TPM3, TPMT, TPP1, TPSAB1, TPSD1, TRAF2, TRDMT1, TREH, TREM2, TREML1, TREML2, TRIAP1, TRIM21, TRIM40, TRIM5, TRIM58, TSC22D1, TSHB, TSPAN1, TSPAN8, TST, TTF2, TTN, TTR, TWF2, TXLNA, TXNDC15, TXNDC5, TXNDC9, TXNL1, TXNRD1, TYMP, TYRO3, TYRP1, UBAC1, UBE2L6, UBXN1, UFD1, ULBP2, UMOD, UNC79, UPB1, UROD, UROS, USO1, USP25, USP8, UXS1, VAMP5, VAMP8, VASH1, VASN, VASP, VAT1, VAV3, VCAM1, VCAN, VCPKMT, VEGFA, VEGFB, VEGFC, VEGFD, VIT, VMO1, VNN1, VNN2, VPS28, VPS37A, VPS4B, VPS53, VSIG10, VSIG10L, VSIG2, VSIG4, VSIR, VSNL1, VSTM1, VSTM2L, VTA1, VTCN1, VTI1A, VWA1, VWC2, VWF, WARS1, WAS, WASF1, WASHC3, WASL, WFDC1, WFDC12, WFDC2, WFIKKN1, WFIKKN2, WIF1, WNT9A, WWP2, XCL1, XG, XIAP, XPNPEP2, YAP1, YARS1, YES1, YOD1, YTHDF3, YWHAQ, ZBP1, ZBTB16, ZBTB17, ZFYVE19, ZHX2, ZNF830, ZNRD2, ZNRF4, ZP3

Column: 12967_2025_7217_MOESM3_ESM.xlsx-Table_S5-Table_S5_Colocalization_results_of_significant_proteins_detected_by_MR-SPI
Genes (155): ACE, ACVRL1, ADGRG1, AFP, AKT2, AKT3, APOBR, APOH, APPL2, ARSA, ASGR2, AXIN1, BACH1, BNIP3L, BPIFB2, C1RL, C4BPB, CASP8, CCL14, CD109, CD200, CD274, CD300LF, CD36, CD4, CD40LG, CD59, CD69, CD99L2, CDH5, CLEC1A, CNST, CNTN3, COL15A1, COL1A1, COX6B1, CPXM1, CRLF1, CRYZL1, CSF2RB, CTHRC1, CXCL1, CXCL10, CXCL12, CXCL3, DAB2, DFFA, DPEP1, DPP6, ECHS1, EDA2R, EGF, EIF4E, ENO2, EPHA4, EPHB4, ERBB2, ERBIN, F11R, F2R, FABP3, FABP9, FETUB, FGF5, FGFBP3, FLT1, FXN, GASK1A, GATD3, GFRAL, GGACT, GNE, GP6, GRHPR, GRN, HDGF, HDGFL2, HHEX, HSPB6, IGBP1, IGFBP3, IL18BP, IL6R, INSR, ISLR2, KAZALD1, L3HYPDH, LDLRAP1, LEP, LONP1, LPA, LRCH4, LRIG1, LRP11, LRRC37A2, LTBP3, MAP2K1, NELL2, NFATC1, NFE2, NHERF1, NMT1, NOS1, NT5C, NT5C3A, NUCB2, OGA, ORM1, PAXX, PCSK9, PDGFA, PENK, PFKFB2, PODXL2, POMC, PSAP, PTPRM, PZP, RAB27B, RABEP1, RGS10, SCAMP3, SCARF1, SEMA4C, SEMA4D, SERPINA7, SERPINE1, SERPINE2, SF3B4, SH2B3, SHBG, SIAE, SIRPB1, SMPDL3A, SNCA, SNX15, SOD1, SPARC, SPON1, STK4, STXBP1, TACC3, TG, TIE1, TIMP4, TNFRSF14, TNFSF12, TOMM20, TPD52L2, TPM3, TSHB, VSIR, VTI1A, YOD1, YWHAQ

Column: 12967_2025_7217_MOESM3_ESM.xlsx-Table_S6-Table_S6_Missense_variant_results_of_significant_proteins_detected_by_MR-SPI
Genes (11): APOH, CASP8, CD300LF, COL1A1, CRYZL1, ECHS1, KAZALD1, PCSK9, SCARF1, SIAE, SMPDL3A

Column: 12967_2025_7217_MOESM3_ESM.xlsx-Table_S10-Table_S10_Information_of_Druggability
Genes (28): ADGRG1, APOH, COL15A1, CRLF1, CTHRC1, DPP6, ERBB2, FABP3, FETUB, GRN, HSPB6, KAZALD1, LRP11, LRRC37A2, NFATC1, NOS1, PCSK9, PENK, PFKFB2, PODXL2, POMC, SCARF1, SNCA, TIE1, TIMP4, TNFSF12, TPM3, YOD1

Column: 12967_2025_7217_MOESM3_ESM.xlsx-Table_S11-Unnamed_10
Genes (6): COL15A1, ERBB2, NOS1, PCSK9, SNCA, TNFSF12
